Source: Rummagene, which extracts columns of genes from supplementary tables. Genes are given as human symbols even where the study used another organism, and not in the table's order.

Genes (375): NAPB, ST3GAL1, ATP6AP1, DLGAP4, EEF1A2, CDKL5, CYP1A1, NUDCD1, DLEU7, CACNA1C, FGD1, MPP2, ADAMTS8, EGLN2, BICDL2, GSS, UBAP2, MAP2K1, EARS2, MYH10, C16orf95, PIGT, CDK16, PIP5K1C, SMPD3, SLK, CAMTA2, TMEM117, NAA20, TCEAL1, AFG3L2, TBCD, KBTBD4, NDRG3, GIT1, DUSP5, HAPSTR1, HLCS, ADNP, YJEFN3, EXOSC2, DBH, CHGA, SMARCD1, ARL14EP, TCEA2, TMEM132A, SFXN3, ZNF653, VMA12, ZNF630, CKMT1A, TESMIN, FBXO3, HEXIM2, CDS2, TRIM37, MPND, RTF1, TMEM186, XYLT2, SLC24A3, C1GALT1C1, TSPAN7, ZNF551, CYSRT1, CENPP, L3MBTL1, MED21, LOC122526780, NLRC3, CCDC92, SPINDOC, NCAM2, FRAT2, SYP, CFAP410, HEMK2, WASHC5, NR4A1, ZBTB25, IRGQ, ENOX1, ZSCAN18, CERS3, POLR3B, ERC1, ICAM5, GPR173, CHRNA2, OGDHL, CACNA1H, CYP46A1, CNOT4, CELF5, QTGAL, ANKRD26, ANKLE2, SLC66A2, TOX3, KRABD5, PCNT, ARHGEF25, NFE2L1, WNT11, CIT, LMO1, FAM222B, C11orf68, VSIG10L, RAB35, NEUROD2, GNAO1, RET, RUSF1, NF2, PRNP, CLVS1, SLC7A8, CWF19L1, TBC1D13, ZNF215, ERICH6B, PLD3, ZNF845, GID4, INSYN1, NALF2, POLR2A, METTL1, ASAP1, CDH13, ALPK3, TMEM132E, WASF3, YARS2, NPM3, ADAMTS10, TLCD3B, PTGR3, ATRN, TGFBR3L, ASB8, ENTPD6, FAM234B, MOCS3, NECAP1, MEIS2, TUBB4A, SYNDIG1, GRIN1, ARC, PRKCB, KAZALD1, PELI3, SENP8, ZNF385C, KCNMB4, ATP2B3, FAAP24, TESC, AFG2B, GSPT1, ZNF559-ZNF177, UPB1, SLC25A22, SCN3B, ISLR2, SIK2, ADAT1, CHRDL2, OPRL1, GPRASP1, IARS1, WNT5B, ADARB1, ADAMTS13, BEX5, CATSPERG, KCNB1, PITPNM1, CYP26A1, VPS39, GOLGA7B, CDK20, CLMP, DAPK1, TBC1D25, NKX6-3, CHP2, GSG1L, MARS1, PCP4, ZNF575, TLE6, KCNJ11, LIN7A, VCPKMT, ZWILCH, INCENP, NBEA, ASMTL, GART, IDS, CRB3, TMEM97, ARHGDIA, HDHD2, EFL1, SLC38A1, C12orf75, ARVCF, RNF112, CDK8, VTI1A, ZNF814, CTXN2, PRPS2, EPB41L3, NEDD4L, DUSP8, TM6SF2, SUSD1, RASD2, CSNK2A2, PDZD4, MRPL42, SPIDR, ESYT1, LRRK2, SYNGR1, KCNG2, CAPRIN2, MAPK1, LIN7B, SPTB, UNC79, SPIN1, USB1, DAAM1, VAPB, CHRNA5, LINGO1, RTN4RL1, CBLN4, NOL6, ZNF526, ATOH7, CERK, CIPC, FLCN, DLC1, TXNDC16, CHRNA7, KCNA5, TMEM106C, SRC, RAB15, GPR12, RAB2B, DCLRE1A, KSR2, PABIR1, GLT1D1, UBXN6, WAC, CALM3, LAMB1, PBX4, TIMM50, SLIT1, P2RX6, DNM1, SLC9A5, GSR, SUGT1, KL, INPP5F, DOC2A, LAMP5, ZFP64, TMEM250, GPR137C, BIRC2, ARFIP2, HSDL1, IFNAR1, POU6F1, DHRS11, TSNARE1, PDXDC1, FAM120A, ACOT9, CDH3, PKD1, PRKACA, SCARF2, PITPNB, CCNF, CUX2, HRK, C1QL3, ASPG, ZIK1, MESP2, GLOD4, CCDC3, KPNA3, MTRF1, MAPK8, SLC5A3, CD99L2, KLHDC2, ZFR2, RIMS4, LRP12, PTPRS, NALF1, YWHAZ, FADS6, TRAF3, SLC33A2, ARPP19, CCN3, PPP1R12C, WARS1, C11orf87, ECD, FNDC3A, ZP1, RASL10B, SPPL3, PIF1, RAC3, RASGEF1A, SMIM10L2A, STRN4, LZTS1, PLAA, APPBP2, CHGB, KPNB1, EPB41L1, YIPF2, RIC8A, API5, ANKRD13D, ZSCAN29, CALR, CCDC144A, VPS33A, HACD1, TRPC5, KNDC1, AAGAB, CYP2A6, CSTPP1, TM2D3, PLEKHA1, TEX29, GPI, SMARCA4, KRAS, HOMER3, TMEM38A, TMEM184B, MAP1LC3A, NEIL2, RCVRN, WIF1, BAIAP3, PMM2, SAFB, EIF5, SC5D
Column: elife-70779-fig8-data2.xlsx-Raw_enrichment_results-Unnamed_169
Caption: of the adjusted p-value of each term. See also Figure 8—source data 1 and **Figure 8—source data 2**  Enrichment results of the genes in the consensus module (colored ‘turquoise’)

Genes (381): AP1S2, RAB26, FMN1, TAMALIN, ZNF830, ARHGAP20, XRRA1, ASB7, TRMT6, GOLGA2, NECAB2, CRABP1, GRK3, CENPP, ECSIT, PKNOX2, NDRG3, PNCK, CHAF1B, NEFH, DNAL4, HNRNPL, SOX1, MAFG, OPTN, PTGIS, SEH1L, NTN4, TESC, SLX4, LTBP4, PRPF19, ZFP64, ZNF774, IGHMBP2, HTR2C, SPIN1, FZR1, ADGRB1, NTRK3, ALG12, LIPG, CDC25B, RFC5, CNTN1, FKRP, DSN1, MGAT3, SLC25A16, WASF3, ZNF106, ATP23, LIG4, AKAP5, OR1F1, CCDC7, DLGAP4, PIN1, SIAE, TOMM40, TOX4, ATL1, LRRC36, RASGRF1, APBA1, BCAS3, NBEA, SUMO3, GNAO1, SLC66A2, PPP1CA, ZGLP1, TRMT61A, SLC30A4, MMP15, INIP, INTS6, SHC3, KCNIP2, LOC102724594, EFR3A, GSK3A, VCPKMT, CACNG3, DOLK, SHROOM2, ARMC7, ZDHHC22, MAB21L1, CCDC157, F7, DDX24, SLC23A2, PYGB, DPP3, RNF41, PRSS3, ANK1, TIMM10B, PCBP3, OCEL1, ZFP3, CTSD, MAPK3, RBP4, ZNF169, LINGO2, HIF1AN, C12orf43, ARMCX5, SLC9A7, PPP1R3E, RRP12, MAP3K14, UBXN6, WDR13, EIF3C, OPCML, RBM20, ZNF706, RBFOX2, NRG1, EML1, NAA20, GDI1, GINS3, TP53TG3D, BMAL2, RAI1, FBXO21, RNF208, PI4KA, PLEKHA1, MED31, TRIB1, RNF152, NNAT, LY6K, SORL1, TLE5, CORO6, TM7SF3, TMEM132D, FDX2, MCM4, TUB, VPS35, HAS1, SARM1, USP22, MAGED2, NUAK1, FAM86B1, GRIA3, PIP4K2C, ACTR5, NELL2, TSPYL2, LANCL3, FTSJ1, KAZALD1, WDR5, TMEM121B, FITM2, RAB15, BTRC, AURKA, SEC16A, SYNDIG1, ADCYAP1, ITPKA, SNAPC2, MTPN, SHISA9, HUNK, SIRT3, PIANP, EPN3, ACACA, PDHA1, AMFR, INSM1, MMP24, AP2A2, ZMYM3, SEMA6B, UBE2S, ALDH1A2, PGAP6, GFRA2, NACC1, DUT, CCDC184, XRCC1, ZFPM2, GVQW3, PRDM4, SPRED1, MPHOSPH8, BMP4, MOAP1, RASGEF1A, JKAMP, FAM24B, PLD6, SORCS3, TMEM179, ZNF671, LONP1, ZNF559-ZNF177, UNKL, ZKSCAN2, CCDC62, DYRK1A, SUCLA2, DNAJC24, TTC3, TUBGCP4, TEDC2, GOT2, B9D2, C19orf73, ELK3, DCLRE1A, XIAP, ATRNL1, TIMM29, TRHDE, RETREG3, CDK20, DACH1, PGAP3, SLC5A3, KCTD2, GPRASP2, WDR76, KCNG1, MLLT1, ATF7IP2, C8orf48, LMAN1L, FBXO31, CSMD3, RNASEH2B, TBC1D31, FDXACB1, USP12, FRAT1, VAPB, AMN, GAS7, HAS3, BICDL1, ZFAT, PRPS1, COL2A1, KRT86, UBFD1, MARK2, PDCD7, DACT3, SERP2, PDCD2L, PBX4, MED9, FKBP4, GSG1, ZNF484, CASKIN1, TUBGCP2, UBE2Z, GGN, CD99L2, PAK5, USP10, GAL3ST3, DNAJC9, PPP1R3F, SLC1A6, SLC12A5, FBXW9, ZNF239, VWA8, C15orf61, LRRC14, TMEM200C, ACY3, PGBDF, CCDC25, HSD17B12, CELF6, TUBB4A, LCTL, GRAMD1B, CPEB1, SLC2A6, KCNG2, MRPL10, GART, TUBB4B, ZNF544, FLOT2, CAPRIN1, YWHAB, PDGFD, UNC119, RRN3, ADNP2, ZNF14, STOML1, DYRK1B, LSM12, MBOAT7, ERCC6, YJEFN3, GGT7, DENND5B, TLCD3B, CD27, PMM2, MATK, ASAH2B, KCNMB4, GNAS, EFNB3, CLUL1, SMG8, GABRQ, CCDC188, HACD1, STAM, NRCAM, UBAP1, AMIGO2, CD6, TRIM66, MRM3, ZFP90, TINCR, FASN, ATCAY, INTS5, SCARB1, ACP2, SLC9A6, SGSM2, FAM180B, VAT1L, STMN3, MASTL, PRR36, PKP2, M6PR, TMEM191C, CRTAC1, NRIP1, FBXL14, GPATCH1, ZNF551, PPM1F, UNC119B, ABCC8, GNPNAT1, UBE2I, CYP2A7, KPNA3, WDR25, FIBCD1, ADAMTS5, PPFIA2, RCVRN, USP7, L1CAM, U2AF1, CSRNP2, GPHN, SUGP2, ALKBH5, MSL1, DDX54, GGH
Column: elife-70779-fig8-data2.xlsx-Raw_enrichment_results-Unnamed_170
Caption: of the adjusted p-value of each term. See also Figure 8—source data 1 and **Figure 8—source data 2**  Enrichment results of the genes in the consensus module (colored ‘turquoise’)

Genes (389): XPO7, NRSN2, TMEM132A, C10orf88, CHRNA3, DCLK1, PARN, KLHL13, TRAP1, EPB41L1, HAPSTR1, ATRNL1, GSPT2, SYNDIG1, USP11, BMERB1, MRPS16, CDKN2D, DCTN5, CACNA1G, BRI3BP, LRTM2, SHC3, PTRH2, FBXO21, MOV10L1, ADARB1, SCN3B, ZNF14, HSPA14, NDRG3, RITA1, ANKEF1, NIN, SHFL, FAM24B, PLPP7, CFAP20, VPS26B, TG, SLC66A2, TMX4, MFSD12, REPS2, TUBA8, HEMK2, ZNF48, MNT, JPH3, KIF21A, MSL3, EXOSC1, VWCE, PRR15L, PDE4A, AKAP8, CELF5, MAP3K10, FLT3, DNAJA1, ZSCAN5B, ARMH3, CPLX3, TNFRSF11A, GID4, RINL, MAP2K4, GAL, PPM1F, PSPC1, RORA, UBR7, ELP3, BAG5, RTBDN, CHRM5, ANKRD52, MCOLN1, CILP, TSPAN19, NUDT21, PIN1, SIX4, CBX7, SNAP29, SLC35A2, DET1, GLCE, NRIP3, ZNF587B, OR2C1, RSPH14, CD82, DDX21, DMKN, TRUB2, CDS2, NONO, POMT1, PACS1, ARIH1, TBC1D24, SIM2, FGF8, KCNC2, FRAT2, G6PC3, B4GALNT1, MAP2K5, DNASE1L1, CHTF8, NUDT15, DLEU7, PIGS, GPRASP1, NECAB2, PITPNB, CUL2, PSMD13, IER2, KLF5, MAP1A, DUT, MADD, TTI1, RAB35, HSD11B1L, CHRM2, TMEM65, CIC, TUBG1, CASKIN1, SLC38A8, TMEM63C, TEKT5, COL5A1, SLC38A1, SIK2, CEP170B, SLC16A7, SPPL3, BTRC, OCRL, TPX2, GAS7, KCNAB3, RWDD2B, KRT81, STAM, ABCB9, CCNA1, AMDHD1, POLR2C, LPIN2, LDOC1, RSPO2, AAGAB, RASL11A, SRC, CDK17, DRD2, CSTF1, GPR12, PVALB, RIC8B, CLCN7, DGKH, PPP4R4, BAIAP3, SPTB, ARC, ATP1A3, CDKL1, IFFO1, GRIA4, SH3KBP1, EIF2S1, ADSL, CSNK1D, UBASH3B, PNPLA8, FNDC3A, F7, TRUB1, B4GALT5, CNNM1, ATCAY, ZNF610, RRP1B, ZNF682, KIAA0513, ARID3C, TPCN2, ZDHHC24, GNAS, KANSL2, TMEM229B, WAC, PRMT1, LTK, TBC1D10C, MSL1, NSMF, NIPSNAP1, RAB40C, CDKN3, BBIP1, LENG9, NSDHL, ZNF208, ZKSCAN2, RNMT, CRHR1, LIG3, SNTG1, NR4A1, PTMS, ARHGAP35, AZIN1, UQCC1, TCP11L1, DSN1, GPRASP3, DIPK1B, CYSRT1, UNC5D, MAMDC2, SKIDA1, COPS2, SEZ6, HLCS, SGCZ, LRP3, ARHGDIG, SNAPC2, LRRC57, TIPE1, PNMA3, COL6A1, NRGN, UTP23, SART3, BMP4, EBP, RHNO1, IQSEC2, CRK, ISLR2, STRN4, FAM222B, TAOK3, ADAMTSL2, NMRK2, THEM6, SHC2, CYRIB, XPNPEP2, TP53RK, SORD, GFRA1, ZNF239, ZNF154, ZNF367, CKS2, RBFA, INTS6, PHLDA2, PTPRR, RIC3, ZNF574, UBE2R2, NLK, MIEF2, ZNF215, RCOR2, NAPB, MUC6, HSD11B2, AP3B2, NANP, DCC, ARMC6, GDI1, STT3A, SMARCA4, RAI1, LGI1, SEC14L6, DLK1, PGP, GEMIN7, GRIK5, ZNF222, IRS2, WASHC2C, RCCD1, SORCS1, PYGB, BHLHE22, AP3M2, CACNA1C, ABHD8, KCNC1, PPP1R16B, ARHGEF25, JPT1, PTPRM, NF1, BOLA2, SEMA4G, ATP9A, POU6F1, PANK2, CAPN5, PSPN, ZNF69, DYRK1A, CAMKK2, PKIG, C1QTNF4, SPOP, BEAN1, UBL4A, TRO, TLK2, EPB41L3, RAE1, KHDRBS3, SPRN, TSC22D3, HS3ST4, EDN3, NDRG4, ARMC7, NCAM2, NEU3, FAM86B2, RIMBP2, RAPGEFL1, WNK2, AMN1, PFKM, C17orf100, CCL3, SPIN1, SUDS3, GRIN2A, CTXN1, DKK1, DYNLT3, ADPRHL1, TOMM34, FLCN, DPCD, GRIN2B, PPP1R3E, JPH4, ORC6, SPRED3, ZFP37, TMEM106C, LBHD1, MINAR1, FOXD4, PTPA, ARHGAP44, MAPK3, BMAL2, EIF5, VPS35, MLLT1, DEGS2, MIS18A, TADA2A, GABARAPL1, PDHX, CDH3, DNAJC5, KLHL42, P2RX6, ATP7B, NOTUM, PUS7L, NUP88, PORCN, OGDHL, PTPRS, PRDM15, TSLIG3B
Column: elife-70779-fig8-data2.xlsx-Raw_enrichment_results-Unnamed_171
Caption: of the adjusted p-value of each term. See also Figure 8—source data 1 and **Figure 8—source data 2**  Enrichment results of the genes in the consensus module (colored ‘turquoise’)

Genes (382): KITLG, LRRC57, HLCS, TMEM74, LMO1, ST3GAL1, KAZALD1, RAI2, MAP2K4, FZR1, GDPGP1, HSPA8, ELK1, KCNJ6, KRT18, DHPS, GGA3, DOK4, EBP, APPBP2, ATF7IP2, KLHDC4, HROB, FAM163B, RTL1, CYB561, PAFAH1B3, PTMS, TESMIN, TRIB3, SLC25A14, GDI1, ACRV1, ATP6V0D1, PCBP3, DEDD2, GSK3A, DSN1, TOLLIP, PFKM, TIAM1, PHF20, MBD2, ZNF223, TM6SF1, DCUN1D2, SHOC2, KRT8, KAT7, TSPAN9, CARS1, RSPH14, MAST1, USP12, IPO7, WDR44, FKRP, ZNF528, HCN4, ELFN2, ASB8, WIPF2, FRMPD4, CCNE1, FLT3, ASAP1, ATP7B, GALK2, CDH8, HES7, CELF1, MANSC1, NPM2, CARMIL3, UBE2D1, SLC25A41, KIF23, BRCC3, EDN3, RASGRF1, MTUS2, YIPF2, UBAP2, ZNF587B, CDKN3, GPR162, ARNT2, TAFA2, PNMA6A, ZNF597, RAB12, COX10, DYRK1A, OLFM1, FDXACB1, RAB22A, URB1, CHGB, UNC13A, LRRC37A, RNF34, CORO1C, PIP5K1C, CASK, ABCD2, RNPS1, CKS2, FAM135B, GINS1, CACNA1A, PNCK, SLC35G1, RAC3, SLC32A1, SULF2, GATC, NLE1, GSG1L, MAP7D2, SRRM4, ATRNL1, PRC1, GINS3, APMAP, TRMT9B, BSPRY, CACNA1C, SKA3, FBXO3, NMT2, FNDC3A, AQP7, CARM1, ATP6V1C1, UNKL, SYS1, PSTK, DLGAP4, RAI1, PNOC, VWCE, CHTF8, DUOX2, PTGES3L, GOT1, LMO7, ZNF526, GIT1, KPNA3, WARS1, THYN1, ACTN1, RAP1GAP2, PPP3CB, MPP1, OR13A1, PTHLH, CABP7, TSPAN18, CCT8, EPOP, HABP4, NPIPB12, CIT, NOS1, ZNF814, SLC38A6, CAMKK2, MRTFA, AMER1, BICD1, PROSER3, SHF, ALG11, SLC35E4, SLITRK4, RPAIN, GRIN2A, SLC23A2, JPT1, ULK3, ADNP2, ADAD2, FKBP4, ZNF682, SIAE, SKIDA1, GGNBP2, KIFBP, HS3ST4, PAK1, LRRC4B, SLC22A17, NPIPA2, NETO2, CYP2E1, PGBD4, FAM156A, PITPNM1, RNASEH2B, DOK6, ENTPD6, RAPGEF1, GPI, FGF8, ARHGEF7, BAG5, ZNF66, GPRASP2, ZNF512B, HAUS2, MLST8, FTCD, ATP6V0C, UTP4, DRG2, ZBTB7A, KPTN, CA10, ATL1, TOP1, NPM3, LYNX1, CLEC16A, LCN15, SLC43A2, PXDNL, YWHAB, AURKA, MMS19, SERGEF, APAF1, SLC4A8, UNC79, PLCB4, SLC25A23, MSANTD4, SLC35D4, CADM1, ADAMTS10, SPMIP5, ABCC1, MAP2K5, SHFL, ASB6, YBX2, GPC3, GALT, OTUD5, RAPGEFL1, LRRN3, SYT7, MADCAM1, WIZ, SOHLH2, AKAP11, ADCY9, PIM2, TUSC3, C14orf132, WDR24, COMMD3, PDXK, TUB, TUBB4B, ANO1, CTXN1, SHC3, DGKI, CCNY, TTC9C, CCDC87, TIMM50, RAE1, PITPNM2, OSBPL8, FAM219B, KLC2, RAB40A, ORC6, BCAS4, MARCHF9, PGAP6, LSM14B, ABTB3, POMT1, SLC37A1, TMEM132C, BLOC1S3, AMIGO2, CRIP2, GFRA1, RYR1, H4C16, TTC9B, EPB41L3, TUBB4A, ACSL4, HYLS1, SLC27A4, FGD1, SLC25A15, CSNK1G1, FLOT2, RHOT1, TMEM97, MIEF2, SLC25A42, DIRAS2, SLC7A4, TMEM117, CHAMP1, FSIP1, RRP12, MBTPS1, KCNC2, PKP3, MMP17, CACNB3, SMARCA2, CYP7B1, ZNF248, ZNF574, PNPLA7, APP, SYNGR1, BCR, CITED1, OTUB1, YPEL4, CHP2, BRF2, PLPPR2, XPNPEP1, CDK17, AP1B1, HPS6, LY6K, ACTR5, SPRYD4, NFE2L1, AGAP4, TMED8, SNAP25, LRRC4C, ZNF582, KLF9, ZNF689, NLRP2, ANGPTL6, PLBD2, SPIDR, PANX2, MAP2K1, CDKN2D, MAPK8IP3, PARG, ABHD12B, EEF2, OGFOD1, P2RX6, C10orf88, FOXK2, RAB15, FBXL19, CAMSAP3, TDRD9, TMEM191B, TVP23B, CYP1A1, AACS, FAM120A, TYW2, RAD21, CENPV, GCH1, RRAD, TPBGL, TINCR, TM9SF4, C16orf95, COPS2
Column: elife-70779-fig8-data2.xlsx-Raw_enrichment_results-Unnamed_172
Caption: of the adjusted p-value of each term. See also Figure 8—source data 1 and **Figure 8—source data 2**  Enrichment results of the genes in the consensus module (colored ‘turquoise’)

Genes (378): AP1G2, NSMF, ARNT2, HDIP1, ASB2, TMX4, RPA1, CKAP2, CAMK2G, HPS6, RHNO1, ZNF28, SAMD10, MGAT3, TOMM34, PITPNM3, STK26, CSNK2A1, ULK1, EDN3, TLL2, SMNDC1, HCN2, ZMYND19, HSD11B1L, CCDC91, CLCN7, LRFN3, CYP27B1, ST8SIA2, TEDC1, FAR2, RAPGEF1, ATP7B, CABP1, RASL11A, CNFN, GLE1, LY6E, WNT10B, DENND6B, DIRAS2, TIAM1, NAPA, FSD1, ASB12, TVP23A, ZCCHC12, SS18L1, WIPF2, PMEPA1, KBTBD6, DHRS11, AQP11, SEPTIN5, PTPRT, FGF17, DACT1, GALK2, EID2B, TLK2, GID4, PDZD8, GRIPAP1, FKBP4, TTC5, TMEM200C, CCDC184, NRGN, MCMDC2, API5, P2RX5, TMEM132C, CD226, THEM6, UBE2Z, ARL17A, TTC12, RAB40B, NPM3, ALKBH5, MAP1S, EPS8L1, BLTP3B, PSTK, IFNAR1, SPRYD3, FBXO31, KIAA1549, TSPYL2, SUMO3, ASPG, ASB16, DUS1L, DSN1, CCDC144A, ZWILCH, FBXO16, BRCC3, UBL4A, ENOX1, PYGB, SYCE1, PTF1A, TERF2, KBTBD4, SHANK2, ST13, KATNB1, CCNA1, PPP1R13B, CPNE6, FBXW9, GLT1D1, ZNF181, CSTF2T, LRRC56, PARP11, SPTLC1, GLS2, RALBP1, CHST15, FAM219B, GALNT16, RAB27B, GNG2, CLP1, C2CD4C, FEN1, GNAZ, KRABD4, KDM8, HS3ST3B1, SVOP, STIP1, TIMM29, PIP4K2B, RPS6KA3, SLC38A1, SLC25A32, CCDC183, PKNOX1, HUNK, APAF1, ZNF681, ACE, ADNP, ZFAT, TMEM106C, ZNF25, ZNF559-ZNF177, PRR19, TLNRD1, TOP1, AARD, CORO7, UTP4, SLC12A6, GPHN, SLC6A4, CFAP119, ZNF814, EIF2AK4, TSHZ3, LRRC10B, RAB11FIP3, SACK1G, RNF34, ZNF169, ARID3C, ACVR1B, MACROD2, GABPB1, MTCL1, NCAN, USP20, SACS, WASHC2C, ICAM5, PDHX, ZFAND5, H2AJ, TFAM, BRSK2, GSKIP, GCH1, ZPR1, HYLS1, SBK1, RBBP7, SNN, CD276, SPMIP5, CSTF1, EPB41L1, LDHC, KDM2B, UBL3, CWF19L1, TRIM66, ARHGAP44, ADRA2A, KIF3B, KIF23, GDI1, MICU3, INTS6, SYNGR3, TRMT6, IGHMBP2, ZNF592, RINL, AFF2, CARM1, WDR25, TCP10L, GSK3A, GAS6, LSM14B, ARL2BP, OPRK1, FAM171A1, MCM4, RUNDC1, CLEC16A, EPN3, SETX, ASH2L, GPRIN2, YARS2, SMIM10L2B, CDC50B, CDON, NANP, BICDL1, SAMD15, TNFSF9, CARMIL2, SLX4, BEAN1, WDR74, PHF24, KLK5, RHBDL3, NIN, TP53I11, DBH, WFDC1, CPLX3, BEX1, CNIH2, ITFG1, EXOSC1, NUDCD1, DOCK4, TMOD1, SPTBN4, SMARCA4, AQP3, ZNF714, DLEU7, METTL1, KLHL35, CALR, GDE1, KCNK9, COMMD3, VLDLR, AFG2B, OSBP2, CDC6, SRC, ACAD8, DLC1, PPRC1, MORN4, TOM1L1, GGA3, TVP23B, RNF139, MFSD12, CMTM1, ACY3, ZNF839, PAFAH1B3, SV2B, RPP25, SEZ6, TMEM62, CES4A, COL6A1, ZNF618, KBTBD3, MAPK1, AP2B1, CIT, PGP, NOMO1, ZNF248, ACOT8, MAGED2, SPRING1, HAUS2, PIF1, BTRC, PTGIS, SPTBN2, CLEC4G, ZNF544, LMO1, GFRA1, PDPK1, SARM1, PRKCB, POLR2A, MED26, ALG11, OTUD5, GRB2, ZNF235, PPP1R16B, EFR3A, PPM1H, MTUS2, B3GALT5, PABPC1L2B, SBNO1, STIM1, PDXP, RMC1, SLC2A13, PRDM4, SYT1, PNMA6F, TEDC2, KSR2, TUBA8, HK1, NPAS1, VAMP2, DDX3Y, CABIN1, ARMH3, ZSWIM4, EXOC3L2, GRAMD1B, FAHD1, NTN4, CDADC1, SMIM17, CRB3, ELAVL3, P3H3, OBI1, TASP1, CTU2, FBXL16, ANKEF1, BORCS5, LIN7A, STX1B, PDXK, FTSJ1, TUBB4A, HSDL1, TEX29, UBE2L3, NR2E3, MAZ, PRDM15, KRT18, ZBTB7A, SH3KBP1, RTL9, CTR9, TBC1D25, SOHLH1, NIPSNAP1
Column: elife-70779-fig8-data2.xlsx-Raw_enrichment_results-Unnamed_173
Caption: of the adjusted p-value of each term. See also Figure 8—source data 1 and **Figure 8—source data 2**  Enrichment results of the genes in the consensus module (colored ‘turquoise’)

Genes (383): THRSP, CCNDBP1, TMEM229B, ZNF546, RAB22A, RPUSD4, SPTLC1, SPTAN1, USP35, GMPR2, DDX24, FXYD7, NTHL1, ELK3, IDS, GPC3, PKP2, STAR, PHKB, SCAMP5, DRD2, DPY19L2, TMEM132D, PTGES3, SNTG1, SENP8, ZNF821, GPR107, PLEKHD1, PPRC1, BRD3OS, TFE3, MAP6, ANKS1B, TOP6BL, RNASEH2B, ZNF426, ALG11, FLRT3, TXNDC16, AGAP4, SYNGR3, HSD17B12, DAAM1, GSG1L, PIP4P1, SLC9A5, SLC30A4, MACROD2, RHOT1, AMIGO2, SHD, TRIM66, SUGT1, CACNA1B, GATD3, ZNF567, GCAT, NETO2, TSC1, INSYN1, GUCY1A2, RNF121, TRAP1, NRG4, DUSP8, ULK3, PNPLA7, RABL6, KCNV2, PARD6A, WDHD1, TNFSF9, ZNF575, DGCR2, GLB1L3, BCR, SENP3, COX11, CBLN2, RAB35, ERVK3-1, SLC25A15, ERCC6L2, KCNIP2, TMTC1, CDK16, SACK1G, TCEA2, WDR13, DDX25, RHOF, TBC1D3L, CIAPIN1, FDX2, HPS6, DDN, C19orf12, PHYHIPL, KRT23, CNFN, XKR9, POLRMT, SBF1, NRIP3, EXT1, CDIP1, JPH3, NOLC1, NIP7, HAP1, PRR19, KCNS1, DPCD, TAMALIN, TMEM38A, RNF34, KCNK4, IARS1, PTF1A, RMI2, DNMT3B, GNB3, MEGF8, CDT1, TUBB4A, BMP2, COL2A1, REPS2, CARMIL3, RRN3, FASN, SLITRK1, KCNT1, MLLT1, STEEP1, TMEM272, UBL4A, B4GALT5, ZDHHC2, GLT1D1, SETX, PAK5, ZNF233, KPNA3, INCENP, TBC1D24, SLC25A23, AP3M1, ZG16B, TIGAR, UBE2L5, PCNT, ATP6V1H, WDR45, CEMIP, MINDY3, DUSP5, SYT13, CLEC16A, KIF12, VAT1, ARHGAP28, USP51, PLD6, RNF157, DNAJB5, WDR4, GRIN2D, C9orf40, VRK1, ZDHHC5, TTC19, STARD5, ZNF668, TPCN2, HAPLN4, LCTL, NEDD4L, URB1, RIMS2, RRM1, KCNQ3, GGNBP2, NXPH3, MIEF2, CPAP, ZNF878, B4GAT1, DTWD1, PIGQ, MARK4, SHC2, SYT15, MMP15, TMEM145, SOX1, KDM2B, ZGLP1, GRB2, LPCAT4, PFAS, GALT, MAPK1, COX10, SLC16A7, GIT2, PDCD7, CAMKK1, LMNTD2, KBTBD7, MAPK8IP3, SLC39A9, XKR7, TOP1, NKRF, CHAMP1, ALPK3, LTBP4, MED31, TAOK3, ZC3HAV1L, WSCD2, THUMPD1, GLCE, NALF2, CA10, ZCCHC18, MTHFD1, ADAD2, ITFG2, FBXO27, C8orf48, SLC5A3, RNFT2, WBP11, YIPF2, ZNF493, UTY, NF2, DMTN, TXNDC11, GINS1, ADGRL1, LRRC28, UTP23, VAPA, PLPPR2, CA7, PRRT2, TDRD9, MEAK7, NSF, FJX1, FZD3, RUNDC3A, DLGAP4, MMS19, MCOLN1, CACUL1, ANKRD27, FBXL19, CNMD, PDZD8, NUDT15, MCTS2, THNSL1, CMTM4, SPTY2D1, CHST15, SRC, C1QTNF4, PDXK, KCNG1, CABLES2, KHDRBS3, IER2, SQLE, DISP2, LRRK2, DCLRE1A, PIN1, ST8SIA2, PEG3, LYLDT1, G6PD, NIPA2, ATP23, CTSA, NOL6, GPR85, ZNF33A, TNPO2, VPREB3, SYN3, DRG2, PUS1, SS18L1, SLX9, TBCD, ZSCAN18, UBE2I, RTN3, PKNOX2, MAGED2, OAT, PRDM15, GIT1, METTL1, TRAPPC9, ZNF468, TM9SF3, TMEM74B, SNAPC2, DDX55, PTPRT, SPMIP5, ATP2B3, UBXN6, TMEM179, PPFIA2, TSPAN9, BBC3, SGSM2, INSL3, SMARCA4, B9D1, PI4K2A, PABPC1L2A, BOLA2, TBC1D25, WNT8B, GNB1L, AMN, ADSL, MPND, DMXL2, PKP3, GPR19, ZNF25, C20orf203, BICDL1, TCEAL1, RNPS1, SIAE, GAL, SLC7A1, AHSA1, INPP5J, EIF4G2, C17orf75, PIP5K1C, MEIOB, FAM241B, SYT7, LASP1, GART, PARP6, NCBP1, SRSF6, FLT3, SGSM1, ACTR5, ACTR6, HS3ST4, DKK1, SYT5, MYG1, CCDC47, IFNAR1, KCNH6, SMIM10L2A, LYNX1, ANKRD29, MBTPS2, UNC119, RANGAP1, LSM14B, LY6H, SPRYD3, FXYD2, BEGAIN, HAS1
Column: elife-70779-fig8-data2.xlsx-Raw_enrichment_results-Unnamed_174
Caption: of the adjusted p-value of each term. See also Figure 8—source data 1 and **Figure 8—source data 2**  Enrichment results of the genes in the consensus module (colored ‘turquoise’)

Genes (380): UNKL, UBL3, LRRC55, EIF5, SCAMP5, GALR2, GFOD2, SLC35A2, SGCZ, RTL10, SLC37A1, DNMT3B, CEP170B, CBFA2T3, CA7, ATP6V0C, NRIP3, ALKBH5, VWA8, FLRT3, IRGQ, TUBGCP5, PPP4R4, SYNGR3, MMD, FBXO22, CAPRIN2, FGF13, PTPN20, DAGLA, SLC35C1, CENPP, PRPSAP1, RHEBL1, VPS37A, ZBTB25, RET, ZWINT, GPR158, CNMD, SBK1, KNSTRN, FAM135B, ATP9A, MAGIX, COL27A1, UBQLN2, RAB35, EFL1, PXDNL, QPCTL, NKX1-2, ADARB1, NANP, RAB9B, MRLN, SART3, HSD11B1L, KCNA1, ATP2A3, MED9, SUPT16H, ZNF653, TTC39C, HSPH1, SIM2, KCNE2, QTGAL, TDRD12, ZW10, NKRF, CDIN1, FLYWCH1, DDA1, GPR179, GSG1L, SLC27A2, HLF, PPRC1, STT3A, PTER, FGF8, FOXP2, WDR4, SLC1A6, SPATA2, RHNO1, CDKN1B, KISS1R, PPHLN1, ANO1, SEMA4G, ARG2, KIF21A, C17orf75, CHMP1B, GATC, ZC3H7A, PDE2A, SAMD12, ELOVL3, CD82, ANKRD2, TMEM145, SNAP25, CDK17, REXO5, NAPG, TERF2, NETO1, SLC1A1, AJM1, DHRS11, MESP1, PRKCG, RNF152, PPP1R3F, RTN1, B9D1, MRTFA, ZNF575, WNK2, RASD2, FBXW8, VSTM2B, PHF24, DESI1, CCKBR, ZNF329, TSC1, LOC102724594, ZWILCH, TSHZ3, MGRN1, CAMSAP1, CFAP20, NDRG3, VCP, CD99L2, EIF3L, ARMH3, CTSD, SRRM4, ADAM11, NUMBL, ALKBH8, CTXN2, HPS4, L3MBTL1, DCAF11, TBC1D13, RRP1B, SYT12, LMAN1L, PARP6, ADORA2A, CENPV, PYCR3, PPP1R16B, STX1B, PRSS3, LYSMD2, ANKEF1, LRRC4C, PARP2, ZFP91, PCDH8, CACNA1A, KRT17, NT5DC3, SYNE4, LY6E, CLEC4G, ZSCAN22, SLC16A7, RHOXF1, TMEM121B, BAG4, RANGRF, MMP17, TMEM132D, ZNF610, KANSL2, ENO2, UBXN6, PKD1, ZNF875, CDIPT, TUBB8, RNF6, RPUSD4, CDKN2D, GID8, RASSF7, PSMD7, CCDC92, ATP2A2, ZNF780A, ATP23, PNCK, NCS1, FOXK2, NANS, RBM20, CDK5R1, ADCY9, ZNF671, ITFG1, RADX, KIF23, PPM1F, TMOD2, RNF112, RAB40C, XKR4, ZNF367, TIMM50, RRAD, ST3GAL1, ZNF33B, INTS6, CELF6, TIMM29, CACNB3, NECAB3, PPP6R1, CCDC177, TLNRD1, SNPH, ACOT9, CAMSAP3, G6PD, MAST1, WASHC5, KICS2, SLIT1, TP53RK, WNT3, NR4A1, ZNF562, KLHDC4, RAD21, FBXW9, SRPRA, SLC6A15, PCSK2, SHFL, ATP7B, ZNF503, TESMIN, LRRC56, GALNT18, SLC2A6, KCNAB3, NRGN, CALCOCO1, UPB1, CABP7, KBTBD6, ZMYND19, CATSPERZ, RMI2, USP10, PIGT, USP5, WFDC1, IARS1, CARNMT1, LONP2, MAPK8IP2, SLC29A2, PHLDB3, ZFTA, COL13A1, ITGA3, PPM1H, GPR137C, HS3ST3B1, CHIC1, PRIM1, TVP23B, GALNT9, LRRC37B, ADAMTS10, EXTL3, CORO6, LRP12, TP53BP1, ZBTB7A, SLC7A1, NARS2, BCL7A, ACLY, MNT, IKBKG, ALG8, FAM222B, SRSF6, CRB3, IPO7, TMEM266, FXYD6, HSPA12A, NNAT, DGAT2, MSC, SULT2B1, TGM1, ZSCAN29, IGFBP6, TM9SF4, PRSS8, AAGAB, GATD3, TRPM2, SLC45A4, CYP46A1, NPIPA5, HPRT1, ALKBH1, AVPI1, NAPA, CCDC47, ABCA3, PTPN5, MADCAM1, PRMT8, F7, PTPRM, MPP3, SLITRK5, LYSMD4, MAZ, DLG3, EIF4ENIF1, FNDC3A, RHOF, PLEKHD1, CLTCL1, RTL1, COL5A1, NTHL1, THNSL1, VAPB, INTS5, OAT, LRRC36, RERG, ATRNL1, EIF3A, KLHL1, KCNN1, ELAVL3, CLEC2L, ATCAY, ACTR6, HRH3, USP11, GPRIN2, FBXO34, NUDT18, RBBP9, C17orf100, CACUL1, TMEM179, RIMS4, TMEM106C, PTCHD1, GH1, B3GAT1, ASB8, NHS, TMEM272, ZNF180, FAM174B, POLR2C, SLC25A23, CHAF1B, LASP1NB, C19orf12
Column: elife-70779-fig8-data2.xlsx-Raw_enrichment_results-Unnamed_175
Caption: of the adjusted p-value of each term. See also Figure 8—source data 1 and **Figure 8—source data 2**  Enrichment results of the genes in the consensus module (colored ‘turquoise’)

Genes (388): RABGGTA, PLXDC1, STARD5, FTCD, P2RX5, SIM2, PDZD7, DOLK, ZNF653, C15orf61, ADAMTSL2, OLFM1, LDAF1, LEO1, SYT15B, CPNE7, GABPB1, B3GNT4, CORO7, ZNF845, EIF3A, POLRMT, KRT86, PDK2, RRAD, CRY2, CMAS, POLR3F, IPO4, KCNA5, ZNF575, ANAPC7, GNPNAT1, DOK6, CBLN1, LRRC20, PDPK1, VSTM2L, AARD, RNF157, ABCD2, GSPT1, USP35, DKC1, EPOP, BMP4, PSD, C19orf12, ZFAT, CIT, PEAK1, ZDHHC13, RHBDL3, NUDT14, SEPTIN5, GAD2, EID2B, UPB1, ZMYND11, PWWP3B, MEAK7, HSP90AA1, SCARB1, RASGEF1A, PIN1, LRRC28, RET, ATP6V1G1, PRDM11, NMRK1, CD99L2, SACK1G, AKAP1, GTPBP3, PHYHIP, SFRP5, ZFP64, GALR1, EIF2S3, GNAL, DHRS13, CFAP61, ZNF541, RAB26, FARSA, PEX26, SDR9C7, NPAS4, SULF2, SIX4, KDM7A, RAB12, LBHD1, BCAS4, AKAP8, EEF1A2, NOLC1, NKX1-2, DYRK1A, CCDC177, RSL1D1, SLC8A3, NUDT10, HABP4, DEAF1, SHANK3, ARVCF, RAB40B, ZNRF1, BMERB1, ZNF623, CES4A, THAP11, CTR9, CENPP, APBB1, PIM2, OPRK1, GABRQ, NTHL1, DSN1, CBARP, CACNG4, RAB2B, SLC35F4, BRSK1, DUSP4, AKAP5, ZNF385C, XRCC1, MAP3K10, SSTR3, PVR, SYT15, RHBDL1, UNC119B, SLC16A7, MMP17, PDZD8, MMD, PDXK, WARS1, GRK2, TOP1, PRKACA, PLPP6, PKNOX2, CABP1, TESC, FOXRED1, MYG1, MEIS2, GBF1, TENM4, CCNE1, MACROD2, ALOX12B, B9D1, GPR158, TRIB1, ICAM5, DUT, CITED1, CDT1, AKAP10, GRK5, TAFA2, ZNF484, RBBP9, TMEM255A, LMO7, NUDT4, HOMER2, DNAJB5, MTMR7, BICD1, NDEL1, ZNF382, MZT1, GGT7, DKK3, DENND5B, LY6H, SUMO3, DOK4, FRAT1, YWHAB, PRSS36, ZNF569, NPM3, CORO2A, POLE, PRDM15, UBXN6, SRPRA, UBE2G1, SCN4B, TMEM250, PHKB, RCCD1, YPEL4, CBX5, HCN4, OXGR1, MAPK8IP3, TSNARE1, EGLN2, GLYR1, POLR3A, RAI1, OTUD5, PHLDA2, SGSM1, HCN2, MEGF8, TUBA1B, NOP56, PARP11, NRG4, ATP7B, IQSEC3, KIAA0513, KRTAP5-8, PKD1, BLTP3B, TOMM40, UBE2O, KCNK9, HSP90B1, YWHAH, TSPAN9, MPP2, SMARCA4, C20orf203, RND1, DDHD2, LCTL, ARHGEF17, FAM120A, ACBD4, SLC16A8, UBE2D1, MORN4, ABCB9, ASIC2, ESRRA, CACNG7, ELMOD1, B3GLCT, LONP1, DGKH, HSD11B2, SLC25A17, UBE2R2, MICU3, WNT11, ASGR1, UBL3, FBXW5, FAM234B, ZNF317, KATNAL1, PCDH8, CCNF, CACNB3, SDR16C5, SEZ6L2, CACNA1B, TTC19, CACNG5, KITLG, ACRV1, LMNTD2, GFRA1, WFDC2, ARHGEF9, RPRML, NECAB3, ENO2, HMCN2, MTRF1, RNF113A, GSS, HAP1, C1QL3, MAP1A, CDADC1, ZNF132, LPIN2, GNAS, CABLES2, PHLPP2, CLSTN3, SNAP25, RIMS4, PLD6, CPLX3, FEN1, CARM1, MET, FAAP24, BBIP1, ZFPM2, MAL2, PDZD4, PRICKLE1, COL2A1, MN1, TOX2, TMOD2, NRIP1, PRR36, PIK3R2, LRRC49, SNN, LSM14B, HSD17B12, PKNOX1, MCTS2, NDRG4, IPO7, ALG11, CCDC6, ZBTB7A, NOVA2, PSMD11, PPP1R3F, RSPH14, TUBB4A, ANO4, TUNAR, BAG5, SNRPN, ACTN1, TUBGCP4, GNS, DCUN1D2, ANKRD27, TINCR, MRM1, CHAF1B, SPINDOC, CORO1C, SBK1, PRRT2, LYLDT1, TMEM266, PIP4P1, ULK1, CRB3, BAHD1, NEXMIF, STAU2, SREBF2, PRPS1, RNF112, SULT1A1, LANCL3, CALR, SNAPC2, TIPE1, AFG3L2, KREMEN2, CELF6, ECSIT, ZNF521, ADAMTS13, AHNAK2, UNC13B, IGHMBP2, DPY19L2, RAI2, C11orf71, GPR12, SCAF1, NRXN3, PABIR2, AMER1, ZNF584, GATD3, ABRAXAS2, AIRE, CCDC157, SYN1, BCL7A, ASB7, CCDC86, ZNF668
Column: elife-70779-fig8-data2.xlsx-Raw_enrichment_results-Unnamed_176
Caption: of the adjusted p-value of each term. See also Figure 8—source data 1 and **Figure 8—source data 2**  Enrichment results of the genes in the consensus module (colored ‘turquoise’)

Genes (376): PTPRA, BRI3BP, ZDHHC5, GOT2, C2CD4C, PIWIL2, ATP6V1H, SLC2A6, FBXO21, GID4, CLPTM1, ZNF559-ZNF177, SPTB, SYT13, TTI1, ZNF239, NTN4, PELI3, TP53BP1, KCNH4, PRMT1, GSE1, ZNF365, ZNF707, LIG3, PPM1E, PGAM5, SAFB, MED6, RSPO2, CBLN2, CDIPT, MEX3B, LETM2, UBAP1, ADAMTS10, SPMIP5, SSTR2, ZNF324, YIPF2, VWA8, SRC, TBC1D30, CKAP2, THAP10, SLC24A3, SPATA7, CLCN5, SKOR1, TCF20, TDRD12, STMN3, KL, RAP2A, ZC4H2, STAM, WDR24, GSS, MLLT1, ZNF821, PIANP, SEH1L, PFKM, CDH2, ASS1, GSKIP, SLC37A3, CYGB, ABRAXAS2, PLPPR2, EXT1, PRPSAP1, EIF4G2, TSPAN7, PUS1, METTL22, TEDC2, CARMIL2, PI4K2A, MARK2, TMEM117, SCN2B, ZNF839, TPCN2, ARMH4, XPOT, BICDL1, HPS6, ANKRD24, TBCD, MN1, ATP2A2, FRAT2, UNC13A, B3GNT4, KRT81, PTPA, MAN1B1, TRAPPC9, PRMT8, CACNB1, CCND2, TMOD2, EDC4, EPS8L2, AKAP11, SNURF, TRIM72, ACACA, CACNG8, TOMM40, GCH1, ADGRB1, TMLHE, ULK3, CCN3, FAM163B, TRIM3, ZGLP1, ZNF132, CAPZA2, LRRN4CL, STRC, NT5DC3, DIP2C, B9D2, SLX9, U2AF1, USP22, VAT1L, G6PC3, SEC16A, CD163L1, GATD3, GVQW3, CD82, NUDT11, SRSF6, GBF1, EPB41L3, BMAL1, PPP1CA, SLC2A13, INPP5F, AKAP10, MYCBP2, RANGRF, SV2B, PKD1, TMEM268, MAP1LC3A, PDE1B, ZNF324B, SLC35F2, CACNB3, KCTD13, BMP4, CD276, GSPT1, BICD1, LONP2, RASSF7, TGFBR3L, UROS, SPOCK2, ABCC1, TOX4, GRIA3, LYSMD4, BCR, TMOD1, PNMA3, PYCR3, KATNAL1, SEZ6L, ARHGDIG, ERC1, EDN3, AP1B1, GABPB1, RAD23A, PCNT, MYH10, CEP76, OSTF1, TMEM143, ZG16B, SULT1A2, TMEM179, ZNF778, OTUD5, SPATA2L, FOXRED1, TUBB8, ELFN2, LURAP1L, NTHL1, PRPF19, ZNF484, GLT8D2, IRGQ, CTR9, RTL9, TBC1D8B, WIZ, ZNF628, PPTC7, POLR3F, KLF5, SLC9A5, MMP24, WDR25, FBXL15, MMP15, SOHLH1, SMIM18, WNK2, DLEU7, SPRED1, MAPK8, GRIPAP1, OSBP2, ULK1, ANGPTL6, PTPN20, ACTR6, VPS33A, PHLDB3, HEXIM1, CDC50B, SEZ6, NRXN2, PNMA6A, NAPB, ZNF570, ZDHHC2, KPNB1, GSG1, PDK3, SPATS2, RPGRIP1L, SPPL3, HLCS, CHRNA4, C17orf75, ISM1, ALG11, TANGO2, PRSS36, CCDC32, GDAP1L1, PSMD11, ELAVL1, AAGAB, PSD, ZPR1, PSMC4, ACOT8, WDR88, CACNG4, NARS2, CACUL1, CES4A, ALOX15, BTBD6, CENPV, USP12, KHDRBS3, LINGO1, TXNDC11, YBX2, TFAM, YWHAB, FKBP11, ZNF567, INTS5, EEF2K, PRKCG, NELL1, L1CAM, PPM1H, DNAJA3, SLC37A1, DGKE, KICS2, RAB3A, AMER1, UBE2W, HSD11B1L, XRCC1, FGF22, GAS6, PEAK1, SHOC2, GAD2, PDGFRL, DNM1L, APC2, PLD3, ARHGEF17, GALNT16, GMPR2, ACLY, HYLS1, USP25, CASKIN1, MAPK6, SLC16A2, ANKRD26, AIRE, UBE2L5, RAB39B, DNMT3B, CLDN6, SLC2A3, IGFL4, CCNE1, MAPK8IP1, STT3A, PITPNM2, DYRK1A, FAM168A, AKAP8, CYRIB, SS18L1, TMEM184B, TM9SF4, PENK, GOLGA7B, BTBD1, ELOVL3, TSHZ3, EIF3C, OLFM4, ADNP, ZNF69, RAI1, ST13, APBB1, TUBA8, PPP1R9B, SUPT16H, GRK5, SFXN3, C2CD5, LONP1, ZNF169, SYTL2, BMERB1, SPNS2, ELK1, ASIC2, RFPL2, SLC47A1, TNFSF9, USP10, SMIM10L2B, EIF5AL1, SYS1, NXPH4, DNASE1L1, KCNB1, VAPA, ADAM21, CDKL5, PLCXD1, GABBR2, ATRX, B3GALT5, ARIH1, NOP9, VCP, RUSC2, PIP4K2B, CYP24A1, RAB26
Column: elife-70779-fig8-data2.xlsx-Raw_enrichment_results-Unnamed_177
Caption: of the adjusted p-value of each term. See also Figure 8—source data 1 and **Figure 8—source data 2**  Enrichment results of the genes in the consensus module (colored ‘turquoise’)

Paper: PMC9005191 (part 20 of 167)
